Paper: PMC9577739
Gene lists read by software from the paper's tables and supplementary files (Rummagene). Names were converted to human gene symbols, whatever the organism studied; row order is not kept.

Column: atm-10-18-966.nxml--Biomarker
Caption: Th22, and Treg, biomarkers for M1 and M2 macrophages, and TAM, as seen in **Table 3**  Assessment of the relationship between SERPINA1 expression and immune cell markers in CMCD19CD20 (KRT20)CD38CD8ACD8BBCL6ICOSCXCR5T-bet (TBX21)STAT1STAT4IL12RB2WSX1 (IL27RA)IFN-γ (IFNG)TNF-a (TNF)CCR3GATA3STAT5ASTAT6IRF4PU.1 (SPI1)TGFBR2IL-17AIL-21RIL-23RSTAT3AHRCCR10CCR8CD25 (IL2RA)FOXP3COX2 (PTGS2)INOS (NOS2)IRF5ARG1CD206 (MRC1)CD115 (CSF1R)PDCD1LG2CD80CD40TLR7CD7KIR3DL1XCL1CD11b (ITGAM)CD15 (FUT4)CD66b (CEACAM8)CD1CCD11c (ITGAX)CD141 (THBD)
Genes (32): AHR ARG1 BCL6 CCR10 CCR3 CCR8 CD19 CD1C CD38 CD40 CD7 CD80 CD8A CD8B CXCR5 FOXP3 GATA3 ICOS IL12RB2 IL17A IRF4 IRF5 KIR3DL1 PDCD1LG2 STAT1 STAT3 STAT4 STAT5A STAT6 TGFBR2 TLR7 XCL1
